Source: Rummagene, which extracts columns of genes from supplementary tables. Genes are given as human symbols even where the study used another organism, and not in the table's order.

Genes (182): GADD45A IL33R EGR1 LIN28B PACRG MAPK12 UNC13B TSPAN7 TAPBPL OPTN FOXA3 TGFBI TENM4 ZFP57 TM7SF3 ANK2 SPINK2 PIGH MEF2B CIART LSS LRP2 RBKS CBX7 VLDLR ELOVL4 NSDHL CAPN6 HIC2 CHRNB1 CHD7 PORCN RDM1 CTSA SLC3A2 AVPR1A IL17RD SIRT1 CMTM8 SLC7A11 HTR2B CLDN11 GPR19 GAP43 STC2 ARID3B MREG DDX25 OTUB2 LONRF3 CDS1 PMVK SALL4 AARD INSC CRISPLD2 STRBP HOPX AGAP1 RNMT DPEP1 SQOR FDPS OLFML1 PSMB8 FOXQ1 PDLIM2 RPP25 ALDH1L2 CD40 SULT4A1 MVD ANGPTL2 S100A4 RAMP2 GUCY1A1 MOXD1 SESN2 PDGFRB CYB5R1 SLC7A7 LCN2 SCIN COPG1 CTHRC1 SLC25A10 TRIB3 ASIC3 RIC3 BCOR GUSB KLHL8 ARL4A IGDCC3 TDRKH KCNAB1 UPP1 LYPD1 ASNS MRGPRF VMP1 ACSBG1 PNMA2 ZIC3 RETREG1 ISYNA1 OLFML3 LRRN4CL IGF1 SLC1A4 PRR7 ARRDC4 COL24A1 DCLK2 H3C10 TXNIP CTH GRIP1 OPHN1 PPP1R9A WARS1 HOXA1 DUSP6 FABP3 PRRG3 RIPK4 NME7 CACNA1G MTHFD2 TRIM71 SMPDL3B CDKN2C WWC1 ANPEP SOX21 SLC7A3 GNG2 POU6F1 NRN1 FDXR NGFR IGFBP5 ESRP1 ST3GAL1 CALCA CHAC1 FCHO1 TNXB RUNDC3B SPAG1 GLCE GMFG RIBC1 PTN USH1C AQP5 SPINT1 HOXA2 FBXO15 DDIT3 ADAM12 ACOT2 CTDSPL2 REEP6 SFT2D2 LGI3 SLC6A9 LUM TK1 WNT4 FUT4 PRKCB OTX2 GAMT GRK3 EEF1D PSMF1 UNG LHX9 PCOLCE2 CLIP4 GOT1L1
Column: 13577_2020_442_MOESM3_ESM.docx-0-ILMN_GENE
Caption: Supplementary file3 (DOCX 37 kb)

Paper: PMC7788028
